Gene lists read by software from the paper's tables and supplementary files (Rummagene). Names were converted to human gene symbols, whatever the organism studied; row order is not kept.

Genes (42): ACBD7, ACE2, APMAP, ARRB1, BCAT2, C1QL1, C4A, CCL8, DPP7, FABP9, GMPR2, GNAI1, GNAS, IL36R, JPT1, LGMN, LRP8, MANF, METTL1, MMP16, MMP17, MMP3, MMP8, NCALD, NLGN1, NPM2, NPS, NUDT9, PDXK, PMVK, RGS14, ROCK2, S100A11, SAT2, SFRP5, TBCE, TREM2, TRH, UBE2S, URM1, VAT1, ZNF18
Column: ALZ-21-e14585-s001.pdf-2-CHID1

Genes (29): ACADM, ACBD6, ALCAM, ANK2, BZW2, CD109, COQ7, DIRAS3, ECM1, ERCC1, FABP1, GFAP, GLTP, IDE, IL15, IL6, IL9, MAT2B, NUB1, OGFR, PCSK1, PCSK2, PSMG3, RNF13, SYT5, UBL4A, VEGFD, WWP2, ZC3H8
Column: ALZ-21-e14585-s001.pdf-3-VEGF_sR2

Paper: PMC11847626
